Source: Rummagene, which extracts columns of genes from supplementary tables. Genes are given as human symbols even where the study used another organism, and not in the table's order.

Genes (782): ABAT, ABCB4, ABCB6, ABCC3, ABHD5, ABL1, ABO, ACER1, ACER2, ACKR3, ACMSD, ACOX3, ACP3, ACSF3, ACSL3, ACTR3, ADCY3, ADCY4, ADH1A, ADH5, ADI1, ADPRS, ADRA1A, ADRB1, ADRB2, ADRB3, AGPAT1, AGPAT2, AGT, AHCYL1, AK4, AKR1C2, AKR1C3, AKR1C4, AKT2, AKT3, ALDH1A1, ALDH1A3, ALDH3A1, ALDH3A2, ALDH5A1, ALK, ALKBH1, ALKBH3, AMPD3, ANGPTL3, ANPEP, AOC3, APOBEC3B, AR, ARPC1B, ARPC2, ARPC5, ARSG, ASIC3, ATIC, ATP1A1, ATP2A3, ATP6AP1, ATXN3, ATXN3L, AURKB, AURKC, AWAT1, B3GALT5, B3GNT2, B3GNT3, B3GNT6, BAG3, BCKDK, BCL2A1, BCL2L1, BCL3, BCL6, BCL7B, BDH2, BIN3, BIRC3, BLM, BMPR1A, BRCC3, BRD2, BRD3, BRPF3, BRS3, BRWD3, BTN3A1, C1GALT1, CA2, CA3, CACNA1C, CACNA1H, CACNA1S, CACNA2D1, CACNB3, CALCR, CALCRL, CALML3, CASP3, CASP4, CASP5, CASP7, CASP8, CASP9, CBFB, CBR3, CBX3, CBX8, CCL22, CCL5, CCL7, CCNE1, CCNE2, CCR3, CCR6, CCR7, CD2, CD209, CD276, CD33, CD4, CD58, CD63, CD69, CDC25C, CDH3, CDK1, CDK18, CDK3, CDKL3, CERT1, CHCHD3, CHN2, CHRNA1, CHRNA3, CHRNB1, CHRNB2, CHRNB4, CHST4, CLCN3, CLEC4M, CLK3, CNOT3, COG3, COL1A2, COQ8A, CRBN, CRYGC, CSF2RA, CSNK1G3, CSNK2B, CST3, CTDSP1, CTNNB1, CXCL12, CXCL8, CXCR3, CXCR4, CYB5R3, CYP1A1, CYP1A2, CYP24A1, CYP27A1, CYP27B1, CYP3A4, CYP4F11, CYP8B1, CYTH3, DAP3, DAPK3, DCLK3, DCUN1D3, DDIT3, DDR2, DDX3X, DGAT2L6, DHCR24, DHRS9, DIO1, DIO3, DLL3, DNAJA2, DNASE1L3, DNMT3A, DNMT3B, DPP3, DRD2, DRD3, DUSP23, DUSP3, DUSP6, DVL3, DYRK3, E2F1, EBP, EGLN2, EGLN3, EHMT1, EHMT2, EIF2AK3, EIF3F, EIF3I, EIF4A3, ELAVL3, ELK3, ELOVL1, ELOVL2, ELOVL3, ELOVL4, ELOVL5, ELOVL6, ELOVL7, ENPP3, ENTPD3, EPHA2, EPHA3, EPHA7, EPHA8, EPHB2, EPHB3, EPOR, ERBB2, ERBB3, ERCC2, ERCC3, ESR1, ESR2, ESRRA, ESRRB, ESRRG, EYA3, F2, F2RL2, F2RL3, FABP3, FADS1, FASN, FER, FFAR3, FFAR4, FGD1, FGFR3, FKBP3, FLNB, FLT1, FLT3, FLT4, FMO3, FN3KRP, FOSB, FOXM1, FOXO1, FPR3, FUT3, FUT4, FUT5, FUT6, FUT7, FUT9, GABARAPL2, GABRA1, GABRA3, GABRB2, GABRB3, GABRG2, GABRR2, GALNT3, GALR3, GAPDH, GART, GATD3, GBA3, GGT7, GK, GLRA3, GNAI3, GPAM, GPAT3, GPAT4, GPC3, GPD2, GPR173, GPR3, GPRC5A, GPRC5C, GRIA3, GRIA4, GRIK1, GRIK3, GRIN1, GRIN2B, GRIN2C, GRK3, GRM3, GSK3A, GSK3B, GSTA3, GSTM3, GUCY1B1, GZMK, HAAO, HADHA, HADHB, HAVCR2, HCAR3, HCN3, HDAC1, HDAC3, HIBADH, HIBCH, HIPK3, HK3, HLA-A, HLA-DRB3, HM13, HMGCR, HNRNPH2, HPCAL1, HSD11B2, HSD17B10, HSD17B12, HSD17B13, HSD17B3, HSD17B4, HSD17B7, HSD3B1, HSD3B2, HSP90AA1, HSP90AB1, HSPA4L, HTR1F, HTR3A, ICAM3, IGFBP3, IGSF11, IKBKB, IKBKG, IKZF3, IL1RAP, IL31RA, IL36R, IL3RA, ILF3, IP6K3, IPO5, IRAK3, IRAK4, IRF3, ITGA3, ITGAM, ITGB2, ITGB3, ITPK1, ITPKA, ITPKB, ITPR2, ITPR3, JAK1, JAK2, JAK3, KAT6A, KCNA3, KCND3, KCNH3, KCNJ3, KCNJ4, KCNJ6, KCNK3, KCNK9, KCNN1, KCNN3, KCNQ1, KCNQ2, KCNQ3, KDM1A, KDM6B, KIR2DL3, KLK3, KMO, KMT2C, KPNA3, KYAT3, L3MBTL1, L3MBTL3, L3MBTL4, LAG3, LAMA1, LAMTOR3, LAP3, LCLAT1, LGALS3, LIG3, LMTK3, LOXL3, LPAR3, LPCAT1, LTA, LTB, LTBR, MAGEA3, MAGI1, MAGI3, MAP1LC3A, MAP1LC3B, MAP1LC3C, MAP2K3, MAP2K6, MAP3K11, MAP3K15, MAP3K3, MAP4K3, MAPK10, MAPK12, MAPK13, MAPK3, MAPK6, MAPK8, MAPKAPK3, MAPT, MARK3, MASP1, MAST3, MC3R, MC4R, MC5R, MCL1, MCOLN3, MDM2, ME3, MED23, MEST, METTL3, MGST3, MLLT3, MMP11, MMP13, MMP16, MMP2, MMP3, MOCS3, MOGAT3, MPG, MPHOSPH8, MRGPRX1, MT-ND6, MUC1, MYH7, MYLK3, MYOF, NCOA3, NCOR2, NEK2, NEK3, NEU3, NFKB2, NLRP3, NMBR, NMUR1, NOS1, NOS2, NOS3, NOTCH1, NOTCH3, NOX3, NPPA, NPR2, NPR3, NR1H3, NR1I3, NR2E3, NR2F1, NR3C1, NR3C2, NR4A1, NR4A3, NSD3, NT5C, NT5M, NTRK1, NTRK2, NTRK3, NUDT10, NUDT11, NUDT3, OGFOD1, OPN3, OPRL1, ORAI1, ORAI3, OTUD3, P2RX1, P2RX2, P2RX3, PADI3, PAK3, PAN3, PANK3, PAPSS2, PARP1, PARP15, PARP3, PBK, PCBP3, PDE10A, PDE11A, PDE1A, PDE1B, PDE1C, PDE2A, PDE3A, PDE3B, PDE4A, PDE4B, PDE4C, PDE4D, PDE5A, PDE6A, PDE6B, PDE6C, PDE6D, PDE6H, PDE7A, PDE7B, PDE8A, PDE8B, PDE9A, PDK2, PDK3, PDPK1, PEX2, PFKFB3, PGR, PHF19, PHGDH, PIK3C2A, PIK3C2B, PIK3C2G, PIK3C3, PIK3CA, PIK3CB, PIK3CD, PIK3CG, PIK3R1, PIK3R2, PIK3R4, PIKFYVE, PIM1, PIM3, PKM, PKN3, PLA2G15, PLA2G2C, PLA2G3, PLAAT3, PLAAT4, PLCB3, PLD3, PLD4, PLIN3, PLIN5, PLK3, PLOD3, PMP22, PNKP, POFUT3, POLA1, POLD1, POLE3, POLG, POLR2A, PON3, POU3F2, POU3F3, POU5F1, PPARG, PPP3CA, PPP3R1, PPP6R3, PRDM2, PRDX3, PRKAA2, PRKAB1, PRKAB2, PRMT3, PRSS1, PRSS3, PRTN3, PSMB2, PSMB3, PSMB4, PSMD1, PSME3, PSMG1, PSMG3, PTEN, PTGES3, PTP4A3, PTPN3, RABL3, RAC2, RAC3, RAF1, RAPGEF3, RARG, RASGRP3, RBBP9, RBM3, RECQL, RELA, RIOK3, RIPK3, RIPK4, RORC, RPS6KA2, RPS6KA3, RPSA, RSPO3, RUNX1, RXFP3, RXFP4, RXRA, RXRB, RXRG, RYR3, S1PR2, S1PR3, S1PR5, SBK3, SCN10A, SCN1A, SCN3A, SCP2, SELL, SELP, SELPLG, SENP3, SERPINH1, SF3A3, SF3B3, SFN, SGK3, SHARPIN, SHC1, SIGLEC15, SIK3, SIRT3, SLC12A3, SLC13A3, SLC16A1, SLC16A3, SLC16A7, SLC16A8, SLC17A2, SLC18A3, SLC1A1, SLC1A3, SLC22A3, SLC22A8, SLC23A1, SLC25A3, SLC25A6, SLC26A3, SLC27A5, SLC28A3, SLC2A3, SLC34A1, SLC34A3, SLC43A1, SLC4A7, SLC5A7, SLC6A11, SLC6A15, SLC6A3, SLC6A4, SLC7A3, SLC9A3, SLCO1A2, SLCO3A1, SMAD3, SMPD3, SMYD3, SNRNP200, SNX3, SORT1, SPIN3, SPPL2A, SPRR3, SRD5A1, SRD5A2, SRPK3, SSTR3, SSTR5, ST3GAL3, STARD3, STAT1, STAT3, STK24, STK3, STK32C, STK4, SUMO1, SUMO2, SUPV3L1, SUV39H1, SUV39H2, TAAR9, TAB3, TAC3, TACC3, TACR3, TAF3, TAOK3, TAP1, TAS1R2, TAS1R3, TAS2R13, TAS2R3, TDRD3, TEAD3, TEAD4, TENT4B, TGFB1, TGFB3, TGM3, TGM6, TH, THRAP3, TIGIT, TIMP3, TLR3, TLR5, TM7SF2, TMTC3, TNFAIP3, TNFRSF13C, TNS3, TPM3, TPSD1, TRPC3, TRPC6, TRPM3, TRPV3, TRPV5, TSSK3, TUBA1A, TUBA3C, TUBB3, TUBB4B, TXNRD1, TXNRD3, TYMS, UBA3, UBE2D3, UGT1A3, UGT1A4, UGT2B15, ULK3, USP13, USP17L2, USP3, VDAC3, VHL, VIPR2, VPS35, VRK3, WASF3, WDR5, WNK3, WNT3, WRN, XIAP, YAP1, YBX3, YTHDF3, YWHAB, YWHAE, YWHAG, YWHAH, YWHAQ, YWHAZ, ZBTB48, ZMYND8
Column: Table1.xlsx-Supplementary_Table_S1-Unnamed_10

Genes (93): ABO, ADAM33, ADK, AKR1B1, AKR1C3, AKT1, ALB, AMD1, AMY2A, APAF1, AR, ARG1, ARHGAP1, BACE1, BCAT2, BCHE, BHMT, BIRC7, BTK, CA2, CBS, CCL5, CCNA2, CD1A, CDK2, CDK6, CTSK, CTSS, CYP2C9, DCK, DHFR, DHODH, DTYMK, EIF4E, ELANE, ERI1, F10, F2, FDPS, FGFR1, FGG, FKBP1A, GPI, GSR, GSTA1, GSTA3, GSTM1, GSTM2, GSTP1, GSTT2B, HINT1, HNMT, HPRT1, HSD17B1, HSP90AA1, HSPA8, IMPDH2, ISG20, KDR, LYZ, MAPK14, MET, MME, MMP12, MMP3, MMP8, NMNAT3, NOS2, OAT, OTC, PCK1, PDE4D, PDE5A, PLA2G2A, PLAU, PNMT, PRKACA, PTPN1, RAB11A, RAB5A, RARA, REN, RNASE3, SHMT1, SOD2, SRC, SRM, SULT1A1, SULT2A1, TK1, TPI1, TRDMT1, UCK2
Column: Table1.xlsx-Supplementary_Table_S2-Unnamed_17

Genes (19): ACHE, ALDH1A1, AR, CA1, CA2, CA9, CYP2A6, IDO1, MAOA, MAOB, MCL1, MIF, PDE4A, PDE4B, PDE4C, PDE4D, SIGMAR1, SLC6A3, TRPA1
Column: Table1.xlsx-Supplementary_Table_S3-Unnamed_1

Genes (2086): A2ML1, AADAC, AADACL2, AATF, ABAT, ABCA12, ABCA13, ABCA5, ABCA6, ABCA8, ABCA9, ABCB1, ABCC1, ABCG1, ABHD14B, ABI3BP, ABL2, ABLIM1, ABLIM3, ABO, ABTB3, ACAA1, ACACB, ACAD8, ACADL, ACADM, ACADSB, ACOT7, ACOT9, ACOX2, ACOX3, ACP2, ACP3, ACP5, ACP6, ACSL4, ACTA1, ACTL6A, ACTN1, ACTN2, ACVR1, ACVR1C, ACVR2A, ADA, ADAM12, ADAM17, ADAM23, ADAM8, ADAMDEC1, ADAMTS12, ADAMTS2, ADAMTS6, ADAR, ADAT1, ADD3, ADGRB3, ADGRD1, ADGRE2, ADGRF1, ADGRG2, ADGRG6, ADH1A, ADH1B, ADH1C, ADH7, ADHFE1, ADIPOQ, ADM, ADORA2B, ADORA3, ADRA2A, AEBP1, AFAP1L2, AFF3, AGR2, AGR3, AGRN, AGTRAP, AHNAK, AHR, AIM2, AJAP1, AKAP12, AKR1B1, AKTIP, ALDH1A1, ALDH1L1, ALDH2, ALDH3A1, ALDH3A2, ALDH6A1, ALDH9A1, ALOX12, ALOX12B, ALOXE3, ALS2CL, AMIGO2, AMPD1, AMPD3, AMT, ANG, ANGPT2, ANGPTL1, ANGPTL2, ANGPTL4, ANK2, ANKRD22, ANKRD35, ANKRD37, ANKRD6, ANLN, ANPEP, ANXA1, ANXA11, ANXA5, ANXA9, AOC3, AOX1, AP1S1, AP2B1, AP2M1, APBB2, APLN, APOBEC2, APOBEC3B, APOC1, APOD, APOE, APOL1, APOL6, APP, AQP3, AQP5, AQP9, AR, ARFGAP1, ARFGEF3, ARG2, ARHGAP20, ARHGEF10L, ARHGEF17, ARK2N, ARL14, ARL4A, ARPC1B, ARRB2, ARRDC4, ARSG, ARSI, ARSJ, ART3, ARTN, ASB12, ASB5, ASF1B, ASPA, ASPHD2, ASPN, ASTN2, ATAD2, ATAD3B, ATG9B, ATP12A, ATP13A4, ATP1A2, ATP1B1, ATP2A1, ATP2C1, ATP6V0A4, ATP6V0D2, ATP6V1C1, ATP6V1C2, AURKA, AURKB, AZGP1, B3GALT5, B3GAT3, B4GALT2, BAG1, BAK1, BANF1, BARX2, BATF2, BAX, BBOX1, BBS2, BCAS1, BCAT1, BCKDHB, BCL11A, BCL11B, BCL2A1, BCL2L12, BCOR, BDH2, BEX2, BEX3, BGN, BICD1, BID, BIK, BIRC5, BLM, BLNK, BLVRB, BMAL1, BMP1, BMP2, BMP7, BMPR1B, BNC1, BNIPL, BOC, BRMS1, BSG, BST2, BTC, C10orf71, C19orf33, C1QA, C1QB, C1QC, C1QTNF6, C1QTNF7, C1R, C1S, C1orf115, C1orf116, C1orf210, C2, C3AR1, C3orf52, C5AR1, C6, C6orf15, C7, C9orf152, CA2, CA3, CA4, CA9, CAB39L, CACNA1S, CAD, CALB1, CALB2, CALD1, CALML6, CALU, CAND2, CAPN5, CAPN7, CAPNS2, CARD10, CASK, CASP14, CASP7, CASQ1, CASQ2, CAV1, CAVIN1, CAVIN2, CAVIN3, CBR3, CBX3, CBX7, CCDC110, CCDC8, CCL11, CCL18, CCL19, CCL2, CCL20, CCL21, CCL5, CCL7, CCL8, CCM2, CCN1, CCN2, CCN4, CCNA1, CCNE2, CCNG1, CCNG2, CCR1, CCR7, CD109, CD14, CD151, CD163, CD1A, CD1C, CD1E, CD207, CD24, CD248, CD274, CD276, CD300A, CD300LF, CD300LG, CD320, CD38, CD80, CD86, CD8A, CDC20, CDC25B, CDC42EP3, CDC6, CDCA2, CDCA3, CDCA4, CDCA5, CDCA8, CDH11, CDH12, CDH26, CDH3, CDK4, CDK6, CDKN1A, CDKN2A, CDKN3, CDO1, CDR2L, CDSN, CDT1, CDYL2, CEACAM1, CEACAM5, CEACAM6, CEACAM7, CEBPB, CEBPD, CEL, CELSR3, CEMIP2, CENPA, CENPE, CEP126, CEP15, CEP55, CEP72, CEP76, CES2, CFAP251, CFB, CFD, CFH, CGN, CGREF1, CH25H, CHAC1, CHAD, CHEK1, CHGB, CHI3L1, CHL1, CHMP4C, CHN1, CHPF, CHPT1, CHRDL1, CHRNA9, CHST1, CHST11, CHST2, CHST3, CHST7, CHST9, CIDEB, CIDEC, CILP, CIMAP2, CIRBP, CKM, CKMT2, CKS1B, CKS2, CLC, CLCA4, CLCF1, CLCN3, CLDN1, CLDN10, CLDN17, CLDN23, CLDN7, CLDN8, CLEC10A, CLEC11A, CLEC7A, CLGN, CLIC3, CLIC4, CLIC5, CLIC6, CLIP2, CLOCK, CLSTN1, CLSTN3, CLU, CLYBL, CMYA5, CNFN, CNKSR3, CNTN1, CNTN3, CNTN4, CNTNAP2, CNTNAP3, COBL, COCH, COL10A1, COL11A1, COL12A1, COL13A1, COL16A1, COL17A1, COL18A1, COL1A1, COL1A2, COL21A1, COL22A1, COL27A1, COL3A1, COL4A1, COL4A2, COL4A5, COL4A6, COL5A1, COL5A2, COL5A3, COL6A1, COL6A2, COL6A3, COL7A1, COL8A1, COQ10A, CORO1A, COTL1, COX6A2, COX7A1, COXFA4L3, CP, CPA3, CPA4, CPEB3, CRABP2, CRB3, CREB3L4, CRIP1, CRIP2, CRISP2, CRISP3, CRISPLD2, CRNN, CRTAC1, CRYAB, CRYBG2, CRYL1, CRYM, CSF2, CSPG4, CSRP3, CST1, CST7, CSTA, CSTB, CTHRC1, CTLA4, CTSC, CTSG, CTSK, CTSL, CTTNBP2, CUL3, CX3CR1, CXCL1, CXCL10, CXCL11, CXCL12, CXCL13, CXCL14, CXCL16, CXCL3, CXCL5, CXCL6, CXCL9, CXCR4, CXXC5, CYB5A, CYP11A1, CYP24A1, CYP26B1, CYP27B1, CYP2C18, CYP2C9, CYP2E1, CYP2F1, CYP2J2, CYP2R1, CYP3A4, CYP3A5, CYP4B1, CYP4F12, CYP4F3, CYP4X1, CYSLTR1, DACT1, DBI, DBNDD1, DCBLD1, DCBLD2, DCT, DCXR, DDAH2, DDIT4, DDIT4L, DDX11, DEFB1, DEGS2, DENND1A, DENND2C, DENND2D, DEPDC1B, DEPDC7, DERL3, DES, DHCR7, DHRS1, DHRS2, DHRS3, DHRS9, DIO2, DIRAS3, DISP1, DKK1, DKK2, DKK3, DKK4, DLG2, DLG3, DLK1, DLX5, DMBT1, DMXL1, DNAH17, DNAH5, DNASE1L3, DNMT3B, DOCK9, DOP1B, DORIP1, DPT, DRC9, DSC1, DSG2, DTL, DTNA, DTX3L, DUOX1, DUOX2, DUSP10, DUSP14, DUSP26, DUSP5, DUSP6, DUSP7, DYNLT3, DYSF, DZIP1, E2F7, ECE1, ECHDC2, ECHDC3, ECM1, EDAR, EDIL3, EEF1A2, EFHC2, EFHD1, EFNA5, EFNB1, EGF, EGFL6, EGLN3, EHD2, EHD3, EHF, EIF1AY, EIF2AK2, EIF4E3, EIF5A2, ELAPOR1, ELAVL2, ELF3, ELF4, ELF5, ELL3, ELOVL4, ELOVL6, EMCN, EMILIN1, EML1, EMP1, EMP3, EN1, ENAH, ENO2, ENO3, ENPEP, ENPP4, ENPP5, ENSA, ENTPD1, ENTPD7, EPB41L3, EPHB2, EPHB4, EPHB6, EPHX1, EPHX2, EPM2AIP1, EPN3, EPS8L1, EPS8L2, EPSTI1, ERF, ERO1A, ERRFI1, ESM1, ESPL1, ESRRG, ETFDH, ETHE1, ETNK2, EVPL, EXO1, EXOSC4, EXPH5, EXT1, EXT2, EXTL3, EYA2, F10, F2R, F2RL1, F2RL2, F8, FA2H, FABP3, FABP5, FADD, FADS3, FAIM2, FAM107A, FAM3B, FAM3D, FAP, FBLIM1, FBLN5, FBN2, FBP2, FBXL16, FBXO2, FBXO34, FBXO40, FBXO5, FBXO6, FCER1G, FCGBP, FCGR2A, FCGR3B, FCHO2, FEN1, FETUB, FEZ1, FGD6, FGF10, FGF13, FGF7, FGFBP1, FHIT, FHL1, FHOD1, FHOD3, FJX1, FKBP14, FKBP5, FKBP9, FLG, FLNA, FLNB, FLRT3, FMNL2, FMO1, FMO2, FN1, FNDC1, FNDC4, FNDC5, FOLR1, FOLR3, FOS, FOSL1, FOXA1, FOXD1, FOXF2, FOXM1, FPR1, FRAS1, FRY, FRZB, FSCN1, FSD2, FST, FSTL3, FTL, FURIN, FUT2, FUT3, FUT6, FXYD1, FXYD5, FXYD6, FYB1, FYCO1, FZD2, FZD6, G0S2, GAA, GALNT10, GALNT12, GALNT2, GALNT5, GALNT6, GAMT, GAS1, GAS7, GATD3, GATM, GBP1, GBP5, GBP6, GCHFR, GCNT3, GDF10, GDPD2, GDPD3, GEM, GFPT2, GFRA1, GGT6, GHR, GIMAP7, GIPC2, GJA1, GJB3, GKAP1, GLCE, GLDC, GLI3, GLIPR1, GLIS2, GLIS3, GLTP, GLYATL2, GMDS, GNA12, GNA14, GNB4, GNE, GNG10, GNGT1, GNLY, GOLPH3L, GOT1, GPC3, GPC6, GPD1L, GPNMB, GPR153, GPR158, GPR161, GPR171, GPR176, GPR68, GPRASP1, GPT, GPT2, GPX3, GPX7, GRAMD1C, GRAMD2B, GRB14, GREM1, GREM2, GRHL1, GRHL3, GRIA2, GRP, GSDME, GSPT2, GSTA1, GSTA4, GSTM1, GSTM2, GSTM3, GSTM5, GSTT2, GUCY1A2, GUCY1B1, GULP1, GYPC, GYS2, GZMA, GZMB, H1-10, H2AC17, H2AJ, H2BC12, H2BC12L, H2BC5, H2BC9, H4C11, HACD3, HAPLN1, HAPLN3, HAS2, HAS3, HASPIN, HBB, HCK, HDHD2, HEBP2, HERC5, HEXB, HEY1, HIBCH, HJV, HK3, HLA-A, HLA-C, HLA-DQB2, HLA-F, HLA-G, HLCS, HLF, HMGA2, HMGB3, HMGCS1, HMGCS2, HMMR, HOMER3, HORMAD1, HOXA1, HOXA10, HOXA5, HOXB7, HOXC10, HOXC13, HOXC4, HOXC6, HOXC8, HOXC9, HOXD10, HOXD11, HOXD13, HPCAL1, HPGD, HRC, HS3ST1, HS3ST6, HSBP1, HSD17B6, HSD17B8, HSD3B7, HSF1, HSF2BP, HSP90AA1, HSPA2, HSPB2, HSPB6, HSPB7, HSPB8, HSPG2, HSPH1, HTN1, HTRA1, HYAL1, ICAM1, ICOS, ID1, ID3, ID4, IER5L, IFI16, IFI27, IFI35, IFI44, IFI44L, IFI6, IFIH1, IFIT1, IFIT2, IFIT3, IFITM1, IFITM2, IFITM3, IFNGR1, IGF1, IGF1R, IGF2BP2, IGF2BP3, IGFBP3, IGFBP5, IGFBP7, IGFL1, IGFL2, IGSF10, IGSF6, IL11, IL12RB2, IL13RA2, IL15RA, IL17D, IL18, IL1B, IL1RAP, IL1RN, IL24, IL2RA, IL2RB, IL32, IL33, IL4I1, IL6, IL7R, INHBA, INHBB, INMT, INPP1, IRAG2, IRAK1BP1, IRF1, IRF7, IRS1, IRX4, ISG15, ISG20, ISLR, ISOC1, ITGA1, ITGA3, ITGA5, ITGA6, ITGAV, ITGB4, ITLN1, ITM2A, ITM2C, ITPR2, ITPRID2, IVL, JAG2, JAM2, KCNE4, KCNT2, KDELR3, KGD4, KIAA0232, KIF14, KIF18A, KIF1C, KIF20A, KIF23, KIF26B, KIF2C, KIF3C, KIF4A, KIFC1, KIRREL1, KIT, KLB, KLF10, KLF13, KLF15, KLF5, KLF7, KLF8, KLHDC7B, KLHDC8A, KLHL5, KLK11, KLK12, KLK13, KLK14, KLK5, KLRB1, KLRF1, KRCC1, KRT1, KRT13, KRT14, KRT15, KRT16, KRT19, KRT23, KRT24, KRT3, KRT33A, KRT4, KRT6A, KRT6B, KRT9, KRTAP3-2, KYNU, LACTB, LAIR1, LAIR2, LAMA1, LAMA3, LAMB1, LAMB3, LAMB4, LAMC1, LAMC2, LAMP3, LAPTM4B, LAPTM5, LARGE2, LARP6, LAX1, LBH, LCE1B, LCE2B, LCE3D, LCK, LCN2, LCP2, LDB3, LDOC1, LEAP2, LEMD1, LETM2, LGALS1, LGALS3, LGALS3BP, LGI1, LHFPL2, LHX2, LIFR, LIG1, LILRB1, LILRB2, LILRB4, LIMA1, LIPG, LIPH, LLGL2, LMNB2, LMO4, LMO7, LMOD1, LMOD3, LNX1, LONRF1, LONRF2, LOX, LOXL1, LOXL2, LPIN1, LPO, LRBA, LRFN5, LRG1, LRP10, LRP12, LRP1B, LRP8, LRRC15, LRRC2, LRRC20, LRRC4C, LRRC8A, LRRC8D, LRRC8E, LRRK2, LRTM1, LSR, LTBP1, LTBP4, LTF, LUM, LY6E, LY6G6C, LY6K, LY96, LYN, LYPD3, MACF1, MAD1L1, MAD2L1, MAD2L2, MAGEA11, MAGEA12, MAGEA4, MAGEA6, MAL, MALL, MAMDC2, MAML3, MAN1C1, MAN2A2, MANSC1, MAOA, MAOB, MAP1LC3A, MAPK13, MAPK3, MAPKAPK2, MAPKAPK3, MAPT, MARCKSL1, MAZ, MB, MBNL3, MCAM, MCM10, MCM2, MCM4, MCM5, MCM7, MCTP1, MDK, MEIS2, MELK, MEOX2, MEST, MET, MFAP2, MFAP4, MFHAS1, MGLL, MGP, MGST1, MGST2, MIA, MICAL2, MICB, MIF4GD, MIGA2, MINDY1, MINPP1, MIPEP, MKNK2, MLANA, MLF1, MLLT11, MLPH, MLXIPL, MMAB, MMD, MME, MMP1, MMP10, MMP11, MMP12, MMP13, MMP14, MMP19, MMP2, MMP27, MMP3, MMP7, MMP9, MMRN1, MNS1, MORC2, MPP7, MRPS17, MS4A7, MSC, MSMB, MSN, MST1R, MT2A, MT3, MUC1, MUC15, MUC20, MUC4, MUC7, MVP, MX1, MX2, MXD1, MXRA8, MYBL2, MYBPC1, MYBPC2, MYDGF, MYEOV, MYH10, MYH11, MYH14, MYH2, MYH6, MYH7, MYH8, MYH9, MYL1, MYL11, MYL2, MYL5, MYLIP, MYO10, MYO1B, MYO5A, MYO5B, MYO5C, MYO6, MYOC, MYOM1, MYOM2, MYOT, MYOZ1, MYOZ2, MYOZ3, MYPN, MYRIP, N4BP3, NAGK, NAGS, NANOS1, NAV1, NBEA, NBPF20, NCAPG2, NCBP2, NCF2, NCOA1, NDN, NDRG1, NDRG2, NEB, NEBL, NEDD4, NEFL, NEIL3, NEK2, NEK6, NELL2, NETO2, NEU1, NEXMIF, NFE2L3, NFIA, NFIB, NFIL3, NFIX, NHERF1, NIBAN2, NID1, NID2, NINJ2, NIPSNAP3B, NKX2-3, NKX3-1, NLGN1, NMB, NMI, NMU, NOSTRIN, NOVA1, NOX4, NOXA1, NPR3, NPTX2, NR2F1, NR3C2, NRAP, NRG1, NRIP1, NRIP3, NRP2, NSUN7, NT5C2, NTN4, NTRK3, NTS, NUAK1, NUCB2, NUF2, NUP155, NUPR1, NXN, OAS1, OAS2, OAS3, OASL, OCA2, OCIAD2, OCLN, ODC1, OGFRL1, OGN, OIP5, OLFML1, OLFML2A, OLFML2B, OLR1, OMD, OPN3, OPRPN, OSM, OSMR, OSR1, OXCT1, OXGR1, P2RX4, P2RY1, P2RY14, P2RY2, P3H1, P3H2, P4HA1, PADI1, PAEP, PAG1, PAK2, PANK1, PANX1, PAPPA, PAQR8, PARD3, PARP12, PARP14, PARP9, PAX1, PAX9, PBX1, PC, PCBD2, PCDH17, PCDH7, PCDHB14, PCOLCE, PCOLCE2, PCP4, PCSK1, PCSK9, PCYOX1, PDCD6IP, PDE4B, PDE7A, PDE8B, PDGFA, PDGFC, PDGFRB, PDGFRL, PDIA4, PDK4, PDLIM3, PDLIM7, PDPN, PDZRN4, PEBP1, PEBP4, PEG3, PENK, PFDN2, PFKFB3, PFKFB4, PFN2, PGAM2, PGBD5, PGD, PGF, PGLYRP4, PGM2L1, PGM5, PHACTR4, PHC1, PHC2, PHGDH, PHLDB2, PHOSPHO2, PHYH, PHYHD1, PI15, PI16, PI3, PIGN, PIGR, PIK3C2B, PIK3C2G, PIK3CD, PILRA, PIM1, PIM2, PIMREG, PIP, PITX1, PITX2, PKHD1L1, PKIA, PKIB, PKMYT1, PLA2G12A, PLA2G2A, PLA2G2F, PLA2G4A, PLA2G7, PLAAT1, PLAC1, PLAC8, PLAC9, PLAGL1, PLAT, PLAU, PLAUR, PLCB4, PLCD1, PLCXD3, PLEK2, PLEKHA6, PLEKHA7, PLEKHG6, PLK1, PLN, PLOD1, PLOD2, PLOD3, PLP1, PLPP3, PLPP4, PLPP6, PLS1, PLSCR1, PLTP, PLVAP, PLXNA1, PML, PMM1, PMP2, PNLIPRP3, PNMA1, PNPLA4, POF1B, POGLUT2, POLD1, POLE2, POLQ, POPDC3, POSTN, PPARG, PPARGC1A, PPAT, PPCDC, PPDPFL, PPEF1, PPFIA1, PPFIBP2, PPIF, PPL, PPM1L, PPP1R14C, PPP1R1A, PPP1R1B, PPP1R3A, PPP1R3C, PPP1R9A, PPP2R2A, PRAME, PRB3, PRC1, PRDX6, PRELP, PRF1, PRIMA1, PRKAA2, PRKAR2B, PRNP, PROC, PROCR, PROK2, PROM1, PROS1, PRR11, PRR5, PRSS2, PRSS23, PRSS27, PRSS3, PRTFDC1, PSCA, PSMB5, PSMB8, PSMB9, PSMC3IP, PSORS1C2, PSRC1, PSTPIP2, PTGDS, PTGFRN, PTGIS, PTGS2, PTHLH, PTK2, PTK6, PTK7, PTN, PTPRK, PTPRZ1, PTRH1, PTX3, PUS1, PXDN, PXN, PYGM, RAB11A, RAB11FIP1, RAB20, RAB23, RAB25, RAB27B, RAB31, RAB32, RAB5B, RAC2, RAD51AP1, RAD54B, RAET1E, RAI14, RALGPS1, RANBP9, RAPGEFL1, RASEF, RASL11B, RAVER2, RBBP8, RBM24, RBP1, RBP7, RCN3, RDH12, RDH5, REEP1, REEP3, REEP6, RELB, RELCH, RELN, RERG, RFC4, RFK, RFLNB, RGMA, RGS1, RGS13, RGS19, RGS20, RGS4, RHBDL2, RHCG, RHOBTB1, RHOV, RIC3, RIGI, RIMS3, RIPK2, RLIG1, RNASE4, RNASEH2A, RNF125, RNF150, ROBO2, ROR1, RORC, RPL39L, RPL3L, RPN1, RPRM, RPRML, RPS6KA1, RRAGD, RRAS, RRAS2, RRM2, RSAD2, RSPO3, RSRC1, RTKN, RTP3, RTP4, RUNX3, RUVBL1, S100A1, S100A14, S100A16, S100A7, S100P, SACK1A, SALL4, SAMSN1, SAP18, SASH1, SBSN, SCARA3, SCARA5, SCEL, SCG2, SCG5, SCGB1A1, SCGB1D2, SCGB2A1, SCGB2A2, SCGB3A1, SCIN, SCN7A, SCNN1A, SCNN1B, SCO2, SCRG1, SCRN1, SDK1, SDK2, SDS, SELENBP1, SELENOM, SELENOP, SELL, SELP, SEMA3C, SEMA3G, SEMA4D, SEMA4F, SERPINA1, SERPINA3, SERPINA5, SERPINB1, SERPINB11, SERPINB13, SERPINB2, SERPINB4, SERPINB7, SERPINE1, SERPINE2, SERPINH1, SERPINI2, SERTAD4, SESN1, SFRP1, SFRP4, SFXN3, SGCA, SGCG, SGIP1, SGPP1, SH2D1B, SH2D2A, SH2D4A, SH3BGRL2, SH3PXD2B, SH3TC1, SHC1, SHCBP1, SHOC1, SHOX2, SIAH1, SIGLEC10, SIM2, SKIL, SKP2, SLA, SLAMF7, SLAMF8, SLC13A4, SLC13A5, SLC15A3, SLC16A1, SLC16A14, SLC16A6, SLC16A7, SLC16A9, SLC1A1, SLC20A1, SLC24A3, SLC25A21, SLC25A23, SLC25A32, SLC25A4, SLC26A2, SLC27A2, SLC27A6, SLC28A3, SLC2A1, SLC2A12, SLC2A3, SLC35C1, SLC37A1, SLC38A5, SLC38A6, SLC39A10, SLC39A14, SLC39A4, SLC39A6, SLC3A2, SLC43A2, SLC44A2, SLC44A3, SLC44A5, SLC4A2, SLC4A4, SLC60A1, SLC61A1, SLC6A1, SLC6A14, SLC6A15, SLC6A4, SLC7A11, SLC7A2, SLC7A5, SLC7A7, SLC7A8, SLC9A9, SLCO1B3, SLFN11, SLIT2, SLIT3, SLITRK5, SLK, SLN, SLPI, SLURP1, SMAD7, SMAD9, SMPD2, SMPX, SMR3B, SMS, SMTN, SMYD1, SMYD3, SNAI2, SNAPC1, SNX10, SNX5, SOAT1, SOCS1, SOCS3, SOCS6, SOD2, SOD3, SORBS1, SORBS2, SORCS1, SORT1, SOST, SOSTDC1, SOX10, SOX11, SOX2, SOX4, SOX8, SP100, SP110, SPAG1, SPAG16, SPAG4, SPAG5, SPARC, SPARCL1, SPATA18, SPATA6, SPATS2, SPHK1, SPINK5, SPINK6, SPINK7, SPINT1, SPOCD1, SPP1, SPRR1A, SPRR2G, SPRR3, SPRR4, SPRY4, SPTBN2, SQLE, SRGN, SRM, SRPX, SSBP2, SSH1, ST3GAL4, ST6GALNAC1, STARD3NL, STARD4, STAT1, STAT2, STAT4, STATH, STC1, STC2, STEAP1, STIL, STIP1, STK17A, STK3, STK39, STN1, STON2, STOX2, STRBP, STRN3, STX19, STX1A, STXBP5, STXBP6, STYK1, SUCLG2, SULF1, SULF2, SULT1E1, SULT2B1, SUMF1, SUOX, SUSD1, SUSD4, SYNGR1, SYNGR3, SYNPO2, SYNPO2L, SYPL2, SYT8, SYTL1, SYTL4, TACC3, TAF1A, TAGLN3, TAP1, TAP2, TAPBP, TBCCD1, TCAP, TCEA3, TCEAL2, TCEAL9, TCIRG1, TCP11L2, TDO2, TDRD3, TEAD4, TENT5B, TEX101, TF, TFAP2B, TFF1, TFF3, TFPI2, TGFB1, TGFB1I1, TGFB3, TGFBI, TGFBR3, TGIF1, TGM1, TGM2, TGM3, TGM5, TH, THBS1, THBS2, THRSP, THY1, TIFA, TIGAR, TIMP1, TIMP4, TINAGL1, TIPE1, TJP1, TJP3, TK1, TLE2, TLR2, TLR3, TLR5, TLR8, TM7SF2, TMC4, TMEFF2, TMEM100, TMEM125, TMEM132A, TMEM154, TMEM268, TMEM38A, TMEM39B, TMEM40, TMEM44, TMEM45A, TMEM45B, TMEM47, TMEM52, TMEM54, TMEM71, TMEM79, TMEM80, TMEM92, TMOD1, TMOD3, TMPRSS11B, TMPRSS11D, TMPRSS2, TMSB10, TMTC2, TNC, TNFAIP3, TNFAIP6, TNFRSF10B, TNFRSF11A, TNFRSF12A, TNFRSF18, TNFRSF1A, TNFRSF9, TNFSF10, TNFSF13B, TNFSF4, TNIP3, TNMD, TNNC1, TNNC2, TNNI1, TNNI2, TNNT1, TNNT3, TNS4, TOM1, TOR1B, TP53INP2, TPD52L1, TPPP, TPSAB1, TPST1, TPST2, TPX2, TRAM2, TRAPPC6A, TRDN, TREM1, TREM2, TRIB2, TRIM13, TRIM22, TRIM47, TRIM6, TRIM63, TRIM7, TRIO, TRIP10, TRIP13, TROAP, TRPM1, TRPS1, TSPAN12, TSPAN15, TSPAN6, TSPAN7, TSPAN8, TSPYL5, TST, TTC22, TTC7B, TTK, TTN, TTYH3, TUBG1, TUSC1, TWSG1, TXLNB, TXNRD1, TYR, TYRO3, TYROBP, TYRP1, UAP1L1, UBE2C, UBE2L6, UBE2T, UBE2Z, UBL3, UCN2, UHMK1, UHRF1, ULK1, UNC13B, UNC45B, UPK1A, UPK1B, UPK3B, UPRT, USP54, USP9Y, UTS2R, VANGL2, VAT1, VAV2, VAV3, VEGFA, VEGFC, VIPR1, VIT, VLDLR, VNN1, VPS37B, VPS4B, VSIG2, WARS1, WDHD1, WDR49, WDR53, WDR54, WDR72, WFDC12, WFDC5, WIF1, WIPF1, WNK4, WNT2, WNT7A, WNT7B, WWC1, XAF1, XCL1, XDH, XK, XKR4, XPA, XPR1, XRN2, YBX2, YOD1, ZBED2, ZBTB16, ZBTB5, ZC3H6, ZDHHC11, ZDHHC13, ZDHHC15, ZDHHC3, ZFAND2B, ZFP3, ZHX1, ZIC2, ZMAT1, ZNF114, ZNF14, ZNF273, ZNF275, ZNF350, ZNF420, ZNF423, ZNF426, ZNF43, ZNF431, ZNF439, ZNF493, ZNF519, ZNF532, ZNF540, ZNF618, ZNF658, ZNF662, ZNF677, ZNF83, ZNF85, ZNF91, ZNFX1, ZNRD2, ZYX
Column: Table1.xlsx-Supplementary_Table_S4-Table_S4_Differentially_expressed_genes_in_the_training_set

Paper: PMC12508658 (part 1 of 2)
